Paper: PMC9618568 (part 45 of 47)
Source: Rummagene, which extracts columns of genes from supplementary tables. Genes are given as human symbols even where the study used another organism, and not in the table's order.

Column: 41467_2022_34255_MOESM5_ESM.xlsx-FIB-Unnamed_0
Caption: Supplementary Data 2
Genes (1328): PPARGC1A, RASA3, COL25A1, HIP1, SH3RF1, ABCA5, CAMKMT, PLA2G12A, KCNJ15, TNFSF10, LRMDA, SLC2A3, NECTIN2, C3, ATP6V1A, HMCN1, UNC13B, IMMP2L, TSC22D2, LIMA1, LRP2, ADK, USP32, RCAN2, RPL13, PDE1A, SUMF1, SPG11, BABAM2, JADE1, STK39, DAB1, ITGBL1, P3H2, PPP2R3A, TCF4, NUP214, TOX, MBNL2, PHF20, STK24, KIAA1958, PCDH7, SYNJ2, RHOBTB1, FNBP1, ABTB2, VCL, TENT5A, TENM1, BCR, COL6A1, PPP6R2, SPAG17, EXD3, ZFHX3, NFIA, FYB2, TNRC6C, ST3GAL1, MCCC1, PPP4R1, ABL1, CYRIB, TGFBR2, RALGPS1, MGAT4A, SLC38A2, PTH1R, NR3C2, SLC11A2, PLCH1, CCNL1, SORBS2, ZSWIM6, CYFIP2, ATP11C, PKP4, TRABD2B, MROH1, UBE2E3, MRPL33, XYLT1, MTMR12, CLCN5, HDAC9, LARP4B, HYDIN, ACOT11, STS, RPRD2, PARD3B, COA1, STAT3, TLE4, PDE3A, PARD3, CRYZ, SAMD5, CRIM1, ITGB8, WWP1, CRPPA, CCSER1, RPL13A, ZNF44, DUSP1, TAGLN, CD2AP, IFT80, FOXN3, MLXIP, ERBB4, SNX14, MYOF, SHROOM3, SAMD4B, SEC24D, GABBR1, BTBD7, TMEM117, TPM4, NINL, FGFR2, SMCHD1, CLSTN1, HSPG2, ROCK1, MSI2, FILIP1, AGBL4, ARHGAP8, CDK17, ANXA4, KLHL13, ADGRL2, FAM107B, SLC16A12, ARHGEF7, TOM1L1, NFATC1, MYH10, KLHL29, AEBP2, GUCY1A2, MAP1B, SPTLC2, CLMN, FOS, SUSD1, NPTN, NID1, LMNA, KAZN, EPB41L3, PCDH9, MYO10, EPB41L1, PRKAG2, HNF1B, SLC44A1, ZMAT1, RAB11FIP3, MBP, NTM, RALGAPA2, CERS6, TPM2, ABL2, RHOB, FYN, MRTFA, DSE, EBF1, KIFC3, OSMR, ARIH1, GPX3, GHR, SLC16A4, ZNF33A, MIA2, TMTC1, ARHGAP24, FAM110B, MYO9B, MEF2C, PUDP, CCDC178, ELOVL7, COL5A2, SIK3, STT3B, RAP1GAP2, GDA, LCORL, TMEM245, RNF111, AUTS2, KRT19, MCF2L, SAMD4A, PARD6B, ROBO2, PRKRIP1, FAM20A, GRIP1, BLNK, SPP1, SEMA3C, SSH2, MYO3B, FARP1, RARB, PAX2, PLCL1, RALGPS2, SUGCT, PRKN, SCN2A, MCL1, AP2A2, ZNF331, PLPP1, LITAF, PRUNE2, B4GALT1, PID1, WWC2, RPS6KA2, CDH11, DENND5A, CSGALNACT1, ZFP36, CACNA2D1, SOD2, CAMTA1, NNMT, ZDHHC20, UBE2D3, PTPN14, CAPZB, OXR1, PALLD, IGFBP4, KANSL1, GRHL2, ENAH, ZFPM2, KLHL2, FRK, GCC2, PRSS23, MYO5B, MAP3K13, ANTXR1, MAP7, ITGA11, KLHDC10, RUNX1T1, THSD4, PRDM16, NTN4, SCLT1, DISP1, ZEB1, NAV2, SYTL2, PTH2R, PTGR1, TNFAIP2, ULK4, TXNRD1, ELL2, CRYBG1, PDLIM7, NEBL, FLRT2, AFAP1, RREB1, FERMT2, CBFA2T2, MIPEP, RASAL2, TMCC1, CACNA2D3, COL4A3, DAPK1, EGR1, SHTN1, NPNT, XPR1, MCM9, NDEL1, ANXA11, NEXN, LPAR1, ADAM12, MAGI1, UBE2H, GLI2, PXDN, ATP13A3, CCDC57, CNN3, IGFBP7, CELSR1, HOMER1, ITGB6, RBM47, SESN3, ADAM17, DNAH14, ADAMTS1, ARFGEF1, ITGA1, AEBP1, SKAP1, SETBP1, OSBPL8, BTAF1, LDB2, ATP6V0A1, VIM, UBAP2, DEPTOR, COL4A2, ARHGAP12, PROM1, NLGN1, PTPRD, DDR2, ITGB1, CHKA, WWP2, LONRF1, CYTH3, PLEKHA5, CHST11, GRAMD1C, RNF217, CACNA1D, EEF2, CLYBL, BMPR1B, NFX1, FBXL7, SPATA6L, PDE10A, SSBP3, LMCD1, IL6ST, GPBP1L1, NEGR1, PLXNB1, FAAH2, FLNB, RGS12, MALT1, MORF4L2, ANK3, UBR4, RCAN1, LUC7L3, BICC1, CSNK1G1, SEMA4B, ABCA6, CALD1, UBAC2, COL6A2, ATP1A1, NBEAL1, AIF1L, DSTN, PLEKHA4, SDK1, PLAGL1, RHEB, ASXL3, SLC20A1, ANXA3, SRGAP3, ERRFI1, MPRIP, COBLL1, MACF1, PARVA, SLC7A2, COL12A1, KCNMA1, MCU, SMOC2, STOX2, PAX8, PLEKHH2, ACSS3, ABI3BP, TMTC2, GRB10, DNAAF9, ABCC4, MBOAT2, TPD52, ANO10, TRIO, DNAH7, PTEN, CPED1, MYLK, SPOP, TOGARAM1, COL18A1, CADPS2, EFCAB6, VEGFA, RALYL, CPM, SAT1, ADGRL3, DHRS3, ZMYND8, KIF12, TSGA10, CLINT1, PSME4, PLCG2, ARHGAP17, RGL3, BEND7, SPECC1, PTPN1, FNBP1L, SMAD3, PIK3C2G, CFH, GLCCI1, PAPPA2, STPG2, SULF1, ACTR3C, DTNB, UAP1, TNIK, MYL9, SPIN1, AAGAB, RUNX1, GNAI1, LPP, PRKCI, AAK1, SKI, GRB14, PHACTR1, TRIM2, LSM14A, SCAPER, CHSY3, CEP162, PDK4, MAGI2, RANBP17, FLNA, GAREM1, ELOVL5, DYNC2LI1, PILRB, QTMAN, DCDC2, PRKAA2, ADAM10, FRMD3, SLC16A5, FBXO34, KLF2, RBBP8, TBC1D14, ANO6, NRG3, RHOBTB3, MAP3K21, EXT1, TIMP2, NCEH1, RAD51B, GALNT18, FAM133B, MTR, ITGA3, MAGI3, RETREG1, AXL, CUL5, WDR72, DIAPH1, EFCAB13, ATXN7, PICALM, FSTL1, PELI2, BMPR2, CABIN1, TJP2, TFDP2, SLC25A29, CHP1, SGCE, MGLL, RAB3IP, CDC42BPB, BCL2L1, PABPC1, COL4A5, MRTFB, SMAD2, TRAPPC9, CCDC198, RAB10, RBMS3, PROS1, PGCKA1, RABGAP1L, ITSN1, EML4, PPP1R12B, TCF7L1, MTHFD2L, AK3, RBM25, TMEM51, SAMD12, FBXL2, SPSB1, ADGRG1, LYPLAL1, SORBS1, KIAA1217, EZR, FGF14, PARP4, PITPNB, FRMD4B, PDE7B, DCDC1, PCSK5, COBL, STAT1, MICAL3, DPY19L2, CCDC88A, NR4A1, LRP1, ZEB2, PPP1R9A, EPB41, LATS2, STAU2, GADD45B, GSN, PDE1C, MAPK8, JUP, INPP4B, LTBP3, GMDS, TSHZ2, TMEM165, HOXB3, SEMA6A, SHB, DAAM1, ANKRD13A, BCL6, URGCP, TGFBR1, ARNT2, ACSM2A, FHIP1A, ASXL1, LNPEP, UST, SCMH1, CABLES1, PDSS2, CD44, TOX3, FHIT, TUBB6, CADM1, ZNF586, VMP1, FGD4, SAMHD1, KIF21A, SYNE1, CACNA1C, LIMS1, VAV3, MPDZ, R3HCC1L, CYP7B1, TSPAN5, PCCA, NRXN3, PIK3R1, MYH14, CLDN10, CDC14A, HNRNPU, NR3C1, YAP1, NLK, ALDH1A2, SYNPO2, AGO2, RFX2, FOSB, ARSJ, ASTN2, ST6GAL1, KANK1, ROCK2, CCDC91, IQGAP2, NRG1, CHD7, DLG2, TCF20, CDYL, ZNF462, SOX6, PLD1, RRAS2, SEPTIN7, EPAS1, DACH1, DST, NIBAN1, SLC4A7, ARHGAP29, CCDC148, FHL2, TEX9, VPS37B, GATAD2B, AHNAK, CRADD, COL1A1, HUNK, NCOA2, KITLG, KCNJ16, SLIT3, ABCC3, FAM117B, CMTM4, FRAS1, MECOM, C12orf75, GSE1, YBX3, STIM2, CELF2, DSCAML1, PER1, ZNRF3, ATP2B4, HPCAL1, SULT1C2, CCL2, SFMBT1, PEAK1, AKAP13, SLC26A7, ABLIM1, ENOX1, KIZ, AHR, RFTN1, SPTLC3, MEIS2, SLC24A3, ESRRG, KCTD1, HSPB1, ACTA2, PCBD2, TJP1, TRHDE, LRRFIP1, PTPN13, TNC, TACC2, CBLB, LDLRAD4, MYO1D, PLPP3, SLC38A1, CAB39, MAP3K8, CTIF, APBB2, LENG8, SEPTIN9, SMG6, PTPRM, AKAP12, LMOD1, RTN4, KLF9, PTPN3, SLC19A2, CENPP, CTNNB1, RAD9A, SH3BGRL, ADAMTS3, NHS, SLC45A4, MEIS1, FAM171A1, PSAP, IL1R1, PLS3, PPFIBP1, TNXB, ARHGAP10, GSAP, COL16A1, C1GALT1, PIP4K2A, PFKP, EXOC6, AFF3, BACH2, KIAA0319L, CTSD, THBS2, ZNF83, VCAN, ARID5B, LRRIQ1, IFI16, ANO3, IVNS1ABP, LRBA, EEF1A1, NCKAP5, MYO5C, GLS, HIPK3, C1orf21, SPAG9, MAPKAPK2, NAALADL2, OSBPL3, NME7, UBE2D2, GALNT14, FGF13, UBR1, DMD, IKBKB, DOCK9, IRAG1, EPS8, ARHGEF3, HPN, CHD3, IQCH, CA12, ZHX3, KCNQ1, MMP7, NUP153, FHOD3, TLK1, ANXA5, PAQR5, DENND2B, PALM2AKAP2, EVL, ESR1, PEX14, FARS2, EMP1, TMEM232, PLXDC2, MAP3K5, NPC1, WWOX, DCLK2, FREM1, PPP1R12A, SNX24, EPB41L5, SLC1A1, FNDC3A, EPHA7, PTGER3, NR1H4, COL6A3, WWC1, PTBP3, ROR1, PRICKLE2, HMGN3, CSTPP1, SLC2A9, MSRA, SPARC, ENOSF1, SUSD6, PLEKHA7, SOS1, WDFY3, ABCD3, VTI1A, SLC44A3, PLCB1, FNIP2, IP6K1, MOB1B, CRLS1, GLDC, DLGAP1, CASR, FILIP1L, BCKDHB, UTRN, CDC42SE2, IFT88, SGIP1, COL14A1, MARCHF3, GAB2, C7, SERPINE1, SGPP1, SEMA4D, HNRNPLL, ORC2, NPAS3, REV3L, LRRC1, LRRK2, ANTXR2, GPR39, ADARB1, SPATA13, CNN1, NF2, IPO7, GPHN, NFKBIZ, SH3BP5, PAPLN, MEGF9, ATP1B1, MYO9A, CDH13, SGCD, CDR2, CNKSR3, MCTP2, NAMPT, CAMK1D, DOCK4, PDZRN4, ARHGEF28, LAMB1, SYT1, WBP1L, ITSN2, CDK6, ICA1, TRPM3, TMEM131L, ASAP1, OPHN1, DLC1, HKDC1, CHIC2, ZNF611, SLC12A1, ANK2, PDLIM5, NAP1L1, SGPP2, DIAPH2, PRKCA, TBC1D4, MICAL2, GATA3, KATNIP, STX12, EYA3, NALCN, HIVEP2, NR4A3, MSN, DDAH1, CNTN1, TNFRSF19, NFASC, NUMB, MOXD1, ZNF827, RANBP2, WDR35, MCC, LIMCH1, COL5A1, ANKS1A, PITPNM2, FKBP5, EPS8L2, CLIC4, UGT2B7, PCLO, ABCC5, MTAP, LGR4, PLEKHG1, COL1A2, HSP90AA1, PDLIM1, ATF3, SEC14L1, P4HA1, STRN, MYEF2, COPA, PON2, AFF1, PTPRS, TNRC6B, ATRNL1, CFAP221, SLC3A1, ADGRG6, SLC14A2, AGTPBP1, RHOQ, CAAP1, BACE2, ARFGEF2, CYS1, CRY1, RERE, PHLDB2, ARL15, NPEPPS, SLC9A9, NSD2, NXN, SLC49A4, COL8A1, PIK3CB, BCAS3, GCNT2, CHL1, TNFAIP8, DENND1B, ATP8A1, GLIS3, SASH1, ADAMTSL1, PAPPA, ROBO1, CSRP1, KIF26B, ENTREP2, ABHD18, ARHGAP15, LRP1B, CSNK1A1, PPARA, NR2F2, GRK5, GALNT11, TBC1D8, PBX3, ZNF33B, LHFPL6, TTC28, ARHGAP42, ITGA2, RHEX, FIGN, MOK, AP1S3, NMD3, TRPC1, CTTNBP2, ETS1, SLC4A4, TNS1, A2M, ATP6V0E1, IPCEF1, EPB41L2, PRKG1, KCNJ3, NAV1, MYO15B, GPC5, GPCPD1, CCDC30, NOX4, CDH1, CRISPLD2, JUN, ARHGEF38, LAMA2, ARHGAP21, SHANK2, SYNE2, TBC1D22A, PBX1, METAP2, OFD1, MYH9, SPAG16, LMBR1, DPYD, CDKL1, MRC2, FRMD4A, TPM1, MPPED2, PDZRN3, NALF1, PISD, SNX30, MBNL1, HOXD3, DPYSL3, EFNA5, RABGEF1, RHPN2, GPATCH2, AGAP1, SVEP1, ATRN, ORC4, INHBA, ARHGAP6, ARHGAP18, SMARCC1, PHLDB1, TACC1, SRSF5, RAPGEF5, ALG13, TRERF1, CTDSPL, CSNK2A1, MUC1, FAM222B, L3MBTL4, IFT74, PTPRF, PCSK7, WLS, PREX2, MOB3B, TANC2, FOXO3, MLLT3, NUP98, PKN2, PKHD1, KIAA1671, SINHCAF, AIG1, LRRC8D, CPNE8, MTMR10, CAMK2D, CASZ1, SESTD1, IL18, STRBP, BICDL1, CCDC80, PHACTR4, CEP85L, VAV2, PFKFB3, ZNF721, ETS2, STK38L, OGDH, APP, ATP2A2, RAB11FIP1, ANXA1, RNF130, PTPRJ, CGNL1, FOCAD, THSD7A, DENND4C, ZFAND5, MAP3K1, IGF2BP2, CORO1C, PPARG, RBFOX1, KALRN, BTBD9, ZNF618, NCOR2, NUP88, KIF13B, PDE4D, BKGD, MGP, RRBP1, ZDHHC14, RAB1A, DGLUCY, SPATS2L, TIMP3, DOK6, GOLGA8B, ACTN1, CLU, UBE2E2, ZNF148, DOCK10, ARHGEF10L, SHLD2, JAK1, FGFR1, UACA, CCN2, MYO6, RBM41, STON2, NIBAN2, LIFR, LMTK2, HERC3, TIMP1, TANC1, FBN1, KCNIP4, DCLK1, MSR1, SNED1, ADGRF1, PLEKHA1, CTNND1, STK33, FCHSD2, ABCA10, TCAIM, DIS3L2, MAL, TRA2B, ESYT2, PTPN4, CFI, NOS1AP, ZFC3H1, MAMLD1, ABCA1, MT2A, MET, GTF2IRD1, PDLIM3, JAK2, JUND, COL3A1, SCIN, NFAT5, ZBTB16, MAL2, CCDC191, PLOD2, THBS1, BAIAP2L1, NR6A1, SSBP2, ZFP36L1, TENM4, RNF144B, ELF3, FN1, PPP2R5A, CCNH, TBL1XR1, EPB41L4A, SIM1, TMEM135, RBMS1, IQCK, TENM3, DDX3X, ACSM3, DIP2B, PPP1R13B, PPM1H, ATP10A, KCNT2, ADAMTSL3, GEM, ATP11A, ARMC9, ERICH1, PLCB4, NEK11, NFKB1, MFHAS1, SNX9, TOP6BL, RNPC3, CAMSAP2, PLSCR4, MYH11, SLC60A2, KANSL1L, SIPA1L3, SH3RF3, ITGA6, FGGY, SNRNP70, KCNMB2, AASS, CHD1, THRB, SRPK2, KCP, ATP10D, C1S, PRRC2C, SKIL, JUNB, CCNL2, GALNT7, DNM2, NEDD4L, CPVL, SCN3A, AHCYL2, MACC1, RNF213, PACRG, TFCP2L1, CNTN3, GRK3, ETV6, COL4A1, MYCBP2, LLGL2, CMIP, XKR6, CREB5, PAK1, TBC1D9, ARHGAP26, PRRG1, FANCC, KCTD8, FGF7, EYA4, ANKH, FAT1, CREB3L2, ANKRD36, HIF1A, PDXK, SNX29, DENND5B, CCN1, IL4R, MTHFD1L, AFDN, ACVR1B, EHBP1, ROR2, GNA14, SHROOM4, ATP1B3, FREM2, GPC6, MYL6, ABCA9, NR4A2, TMEM178B, ERC2, LAMA4, PDE9A, ACTB, BBOX1, NCALD, BHLHE40, KSR2, SOBP, NAV3, BCL2, NFATC2, PPARD, SCNN1A, MSRB3, DLG1, STK32B, SOX5, RERG, SH3PXD2A, LTBP1, UBR5, PLEC, PATJ, NOTCH2, ABCB1, PTPRK, ZNF608, USP53, CALU, SDC2, TRPS1, PTMA, CDH6, SMURF1

Column: 41467_2022_34255_MOESM5_ESM.xlsx-LEUK-Unnamed_0
Caption: Supplementary Data 2
Genes (1349): EFR3A, FNBP1, CSDE1, MAST4, PTMA, SH2B3, LGR4, SLIT3, MAP4, LMNA, SPTBN1, CEP192, MLLT3, BCR, ZNF10, PKHD1, RGL3, NAALADL2, KIRREL1, ZSWIM6, MET, CNNM2, TRAF3, MCF2L, SPRED1, STOX2, CD2AP, SLC2A3, FIGN, EIF3A, REL, WWC1, PTGER3, ATP9B, NMD3, ROBO1, FRMD4B, PFKP, KIF16B, COL4A3, ZMYND8, TSGA10, RPL9, MDM2, ST3GAL1, CTSD, SLC20A1, FANCC, C6orf62, PLXNC1, PABPC1, TRIM2, NFX1, ARAP2, DTNA, ACTG1, ARPC2, MAGI3, MTA3, AGBL4, LRP6, OSBPL8, FGFR2, ASTN2, GARRE1, SHANK2, HDAC9, GOLGA8B, GALNT14, DCDC2, MYO3B, ANK2, RBBP8, RUSC2, BTAF1, PAK2, UBR5, GHR, DENND1B, ITPR2, MTERF1, USP31, FAM110B, ATP6V0A1, GGA1, PRKG1, SH3BP5, MANBA, DGLUCY, CFAP44, DPY19L2, NME7, STX18, PFKFB3, TIMP2, HIP1, NEO1, DOCK1, SLC14A2, FAT1, RIC1, FNIP2, ZBTB20, ATP1B1, PLEKHA7, SGK3, PTPRG, TJP1, ZNF438, PTPN13, PRKCB, RFX2, GPC5, FYN, TPK1, PDE8A, CASR, CERS6, TBC1D5, FNBP1L, DOCK9, SCMH1, RIMKLB, BAZ1A, SLC11A2, GALNT18, PROSER2, PARP14, KIAA0825, KANSL1L, PBRM1, TRA2B, B2M, APBB2, ERP44, LRRC1, SLC25A29, INSR, JARID2, IQGAP2, FERMT2, NFIB, ALCAM, SCN2A, PTPRJ, AGO4, ADAM9, CCDC88A, IGF2BP2, DSCAML1, EGFR, ATP6V1H, CENPP, ENOSF1, SOX6, UBL3, ADAMTS9, KCTD8, AGTPBP1, HKDC1, SKAP2, MPPED2, ADAM17, MAPK10, RAB1A, SLC9A9, NR3C1, MINDY2, EPB41, FOXP2, CELF1, CLIP4, CD74, NR1H4, FLNB, ARHGAP25, UACA, ITPR1, JUP, GTF2IRD1, CACNA2D3, PPP3CA, GAK, RAP1A, SEMA3C, B4GALT5, VAPA, DEPTOR, CACNA1C, GAS7, SNRNP70, TBC1D14, ARHGEF38, DYNC2LI1, TBC1D32, UTRN, TMTC2, NRG3, JUND, CEP70, PARD6B, FMN1, LRP2, ZFHX3, ACTN4, ZFP36L1, ABCA5, OSBPL10, SDCBP, KIAA1328, PLEKHA2, FAM20A, GPC6, PDE9A, MUC1, PTH2R, AP1S3, ACTR3, PPFIBP1, EHBP1, HLA-B, NABP1, TOM1L2, ATP6V1A, ENAH, ELOVL7, XPO6, CSGALNACT1, BCAT1, KIAA1958, ADAM28, PKM, HPN, LRRK2, USP4, TNFRSF14, MYH10, ATG7, PLCL2, ZFAND5, RBM25, ARL8B, PDZRN3, DIP2C, PDE1A, AP2A2, MYO10, CDK17, TRAPPC10, TANC2, SNED1, CDKL1, SORL1, PRKD1, PAQR5, PTPRK, SLC38A6, TAB2, FBXO17, SPATA6, LMCD1, HSP90AA1, WASF2, AIF1L, ARRDC3, XYLT1, DDX5, PELI2, GABPB2, C12orf75, DENND5A, TTYH3, AIG1, GOLM2, LIMCH1, TASP1, YAP1, CCND3, NALF1, IFNAR2, SHROOM3, MTSS1, GRB10, TRHDE, PARP8, COBL, PTPN12, DENND5B, STAT3, MMP7, ZNF710, LARP1B, CTTNBP2, PIP4K2A, GLUL, CDC42, UBE2D3, NOS1AP, PELI1, ANXA5, KIAA1671, PDE3A, WASHC4, CTNND1, PRPF38B, QKI, SLMAP, ATF7IP, ARHGAP6, FARP1, ACTR2, PSAP, MBNL1, RAB3IP, ZNF33B, PTPN21, ZHX3, RUNX1, CEP170, ANKRD13A, EMP1, MYO5A, TPCN1, PKP4, USP54, CCDC171, KIFC3, PLEKHH2, CLCN5, AOAH, PLCB4, EPN2, RHEX, CDC42BPA, SULF1, HLA-DRB1, MRPL33, SPAG17, TSPAN5, PPARGC1A, ANXA4, TGFBR3, TNRC6A, MYH14, GPCPD1, FAM20C, CTSZ, COL8A1, CLSTN2, NCKAP5, FOXN3, ARAP1, ALOX5, GAREM1, NUMB, FGF14, NCKAP1, ZMAT1, MCTP1, ROCK1, SASH1, CD83, PLEKHG1, DYNC2H1, CD59, NR4A3, PAG1, ATP8B4, RNF180, SLC25A12, LAMB1, NEBL, ARHGAP42, FN1, AASS, ANK3, ATP1B3, LRP1B, CDC14B, EXOC6B, PTPN1, MGAT5, SOD2, PDXK, FLI1, TMEM14B, ANKS1B, ATXN1, TENT2, CERT1, KIF21A, ZC3H13, RAB11FIP3, RCAN1, LIMS1, STX7, CAPZB, TP53BP1, SSBP3, ERRFI1, TOP6BL, TANK, ARHGAP15, AKAP13, HNRNPA3, R3HCC1L, SLC1A3, IGF2R, TPRG1, CTDSPL, PCLO, LATS2, SPTLC3, NPAS2, STIM1, SDCCAG8, MORF4L1, NUP214, ASXL3, NEDD4L, MPRIP, KIAA1217, PPP1R13B, RCAN2, TFCP2L1, KYNU, MCU, SLC4A4, PDCD6IP, PRRC2C, CSPP1, RANBP2, PARD3B, ZNF44, PHF21A, CREB5, UBE2E2, FBXL2, AFF3, ITM2B, CMTM4, PPP1R9A, PTK2, PARVA, CCDC57, IVNS1ABP, LLGL2, FOXP1, SNX9, PRDM16, SNTB1, SPATA13, TMEM51, PIK3R1, BLNK, GSAP, DLG1, RNMT, NR3C2, ATM, MRTFB, SPEF2, PLSCR1, NCEH1, NLK, ZMIZ1, DHRSX, ARHGAP18, CALD1, FHOD3, SAMD4A, SH3RF3, ZMIZ2, RAPGEF1, RALGPS1, ELF3, TRPC1, CFAP69, ADAMTSL3, ETS1, CNTN4, MSI2, DDAH1, MYL6, MYO9B, ARMH3, PIKFYVE, DPYD, CRY1, RPL21, AP3B1, PRMT2, HOXB3, TBXAS1, RERG, CEP128, GNA12, TTC28, CNTN3, NF2, COPA, SLCO2B1, CCDC198, LMO7, GPHN, ACSM3, TLN2, SCAF11, XKR6, ELL2, SLC44A1, LIMA1, TET2, OTUD7B, FMNL2, IQCJ-SCHIP1, SH3PXD2B, SYTL3, EFCAB6, SUSD6, HPCAL1, RSRC1, DISC1, HUNK, SLC16A10, KCNJ3, FBXW7, PRIM2, TBL1X, STK39, WWOX, FUS, FREM1, COL4A2, MAPK1, TACC1, RBMS2, CANX, EPB41L2, PLXNB1, RAB8B, PRKCI, ROBO2, DOCK5, ASAP1, AK3, MAGI2, NUMA1, STK10, GIPC1, STK24, KDM4B, STON2, RPL13, CACNA2D1, PLEKHA5, CLIC4, SLC16A5, ITGB8, ANKRD6, SHROOM4, WDR59, PRKN, SYTL2, HSPA12A, RHPN2, HELZ, PDK4, TRMT11, ANKRD12, UGGT2, ARHGAP32, ENTPD1, NAP1L1, ARMCX4, SP100, ABCC1, UNC13B, RNF145, RBPJ, RNF13, RASSF3, INPP4A, MALT1, DOCK8, CRIM1, ANKH, HNRNPLL, RHOQ, BABAM2, SMARCA1, EPS8L2, NRG1, PEAK1, ARHGAP8, TRPM3, NFKBIZ, EXT1, BTBD9, MARCHF1, RASAL2, HRH1, FHL2, BCAR3, CCDC93, MYLK, ZFP36, PTPN14, MOK, RGL1, IFT80, HDAC7, MAP7, ANO10, ZZEF1, KLHL29, SDK1, SAMD5, MAP2, SNX29, SLC11A1, PBX3, PLCH1, SUN1, SRRM2, VCL, ACAP2, ESRRG, CEP350, NEK11, SYK, ADCY9, PPP1R12B, TIMP3, LARGE1, PON2, GPRIN3, SEMA4B, SEMA4D, CDC42SE2, BCLAF1, HIVEP1, EEF2, SLC12A1, MYO1B, ST18, PAPPA2, ICA1, CYRIB, EVA1C, FREM2, COL4A1, CPLANE1, KDM4C, P3H2, APLP2, NR6A1, TUSC3, HERC1, PHLDB2, DNAH7, MCL1, PDE7A, PSME4, ZNRF3, LMTK2, SLC44A3, SLC20A2, PISD, NUFIP2, ARHGEF11, SH3D19, FHIP1A, PCDH9, CDR2, NRIP1, KLHL5, SETBP1, CFI, CHST11, RNF149, COL4A4, KCNMA1, UGT2B7, MAL, WIPF1, IL4R, DENND2B, ANXA2, TENM3, SVIL, MDFIC, SAT1, DMD, PLCG2, KLHL13, NPNT, HYDIN, RIN2, IFI16, TBC1D19, GK, ANTXR1, PLAUR, ALPK1, B4GALT1, CBR4, PLEKHA1, GRB14, ATP2B1, CLIP1, CYRIA, CDYL, HSPB1, PCSK5, GNAI1, MSRA, KIZ, FAM120A, PCDH7, FRMD4A, ZNF83, SFMBT2, SRGAP2, PTPN3, ECHDC2, COL4A5, MYO5B, NHS, OLR1, MTMR12, IFT74, SGCE, GNAQ, TXNIP, FBXL7, CPVL, RREB1, FRAS1, FOXO3, AFAP1, FYB1, TMEM232, CGNL1, CYS1, MEIS2, UBE2E3, MTHFD2L, NOTCH2, EEF1A1, ZFP36L2, CBLB, GNA13, SLIT2, CHP1, LAMC1, SLC43A2, ACTB, QTMAN, ANKRD44, TPM1, GPR39, AHNAK, BICDL1, USP15, SOAT1, PDE1C, PPP2R5C, JADE1, PLA2R1, ERC2, VAV2, ARMC9, RBM47, PCNX1, MIA2, SMCHD1, PIGR, PTPRD, NFE2L2, CDH1, SKI, MSRB3, ADGRG6, VGLL4, GNAS, CAMTA1, AGAP1, TUT7, PI4KA, RNF24, SOX5, CHSY1, HSP90B1, MICAL3, CCDC191, SORBS1, FAM171A1, CLDN10, FGF13, NBEAL1, MAGI1, MYCBP2, STRN, SPP1, MYO1F, GAB2, MYEF2, ELF1, GLDC, MTHFD1L, ABR, ACSL1, JAK2, ROR1, IKZF1, TFRC, MNAT1, MBD5, LGMN, TJP2, KIF26B, PRKAA2, TRPS1, MEF2C, PIAS1, MPDZ, LRMDA, PAX8, OSMR, RANBP17, MTR, MCC, DUSP1, DIAPH2, ABCD3, PTK2B, PREX1, TAPBP, SH3BGRL, PGK1, STS, SPATA6L, ADGRF1, CNOT6L, FYB2, MFHAS1, ZNF608, CD44, ABLIM1, DCTN4, AHI1, GRB2, ANXA3, PCBP2, ZFC3H1, CPQ, KIF12, SMAP2, SUGCT, POGZ, SLC26A7, ELMO1, CSF2RA, NBEA, ARHGEF10, KCTD1, EYA3, EML4, JUN, ITGAX, DCDC1, ERBB4, DLGAP1, KALRN, HIF1A, DLC1, PRICKLE2, MYO1E, KLF6, NFAT5, ATP6V0C, TCF4, LITAF, PTP4A2, BEND7, ZFYVE16, STK32B, MYO15B, ARHGAP26, GULP1, DMXL1, DPH6, EPB41L5, RNF130, KAT6A, PRKCH, MID1, RAB7A, KITLG, AFDN, RAPGEF5, AHR, GPI, RIN3, GMDS, BICD1, MAN1A1, IFT88, PCCA, SAMD12, GNG12, LIFR, MAPKAP1, SGPP2, RBFOX1, TCAIM, CNKSR3, TRABD2B, TYMP, FGD4, RBMX, PLS3, MECOM, ARHGAP10, PDE4D, ZBTB16, ACACB, MGAT4A, COP1, SHB, DNAJC5, ZHX2, CHL1, PRDM2, BMERB1, MEF2A, STAB1, PIK3R5, COL27A1, ARHGAP22, SRGN, HOXD3, EIF4B, NPL, SPATS2L, UBASH3B, IQGAP1, PACRG, ETV6, ACER3, PGCKA1, TNFAIP2, PRUNE2, RIC8B, NCOA3, GDA, GLIS3, GRAMD1C, RHOA, FNIP1, GRAMD2B, CDH6, NFATC3, COBLL1, IRAK3, RASA3, STAG2, FRY, NFIA, NTN4, KMT2E, KAZN, ADGRA3, NCOR2, NR4A2, PRKCA, STPG2, MBOAT2, AGPS, KCNJ15, RARB, CCM2, MAP3K21, MAML3, SCNN1A, SERINC5, MYO9A, SRBD1, PARP4, ZFYVE9, TCF7L1, TBC1D22A, DNAH14, COL25A1, STK4, TMEM245, RPS6KA2, DAB1, INPP5D, CCSER1, LRRIQ1, UVRAG, GLS, RHOBTB3, STXBP4, PAWR, TEX9, PHACTR4, ZC3HAV1, CRADD, NOX4, ARHGAP29, MACROD2, KCNJ16, ASAP2, USP9X, EPB41L1, IL18, RRAS2, IQCK, RPL13A, NLGN1, DOCK10, ZNF462, STK33, CRISPLD2, LSAMP, KLHL6, ZEB2, PDE3B, MAP3K2, IFT43, ITGB6, ARSJ, USP36, SUCLG2, UBE2H, SLC1A1, LYN, CFAP221, RPS6, ASPH, SIK2, KSR2, MIPOL1, USP53, SDC2, PDE5A, FAAH2, TLE1, BMPR1A, LDB2, SIM1, THRB, IGF1R, PLCB1, GOLGA8A, ABCB1, DYNC1H1, ZNF704, WWC2, PPARD, KCNT2, SLC45A4, CCDC30, NINL, LRP1, SERPINE1, LCP2, PATJ, RABGEF1, GRK3, KCNIP4, CTNNB1, NAMPT, PILRB, PDE7B, BTBD7, MAP2K1, DENND1A, CACNA1D, CRPPA, PTPRF, TNC, BCKDHB, BACH1, MITF, OXR1, FRK, AGPAT3, MACROH2A1, THSD4, HEXA, KANK1, BMP2K, RAB31, PHTF2, HNRNPU, SYNE2, PRICKLE1, ZNF827, CABLES1, SMAD2, WWTR1, DACH1, HNRNPDL, USP3, FRMD3, PPP3R1, CSTPP1, RORA, PUM3, SORBS2, ABI1, EFNA5, SGK1, SH3RF1, ENTREP2, SMAD3, TEAD1, TNS3, BBOX1, CEMIP2, IQCH, IMMP2L, CADPS2, ATP9A, PROM1, PRKAG2, PITPNM2, COLEC12, SMURF1, BACH2, DYNC2I1, RCOR1, ABTB2, ZBTB1, TDRD3, TFEC, MYO6, PTPRE, NR2F2, ACSS3, ACTN1, PTPRM, NFKB1, TANC1, FGFR1, CACUL1, CCN2, LYST, SYNE1, GPX3, S100A6, COL18A1, ACSM2A, THSD7A, PAPPA, TPM4, MAP3K13, ZNF331, ABCC4, CMIP, PDE4B, MBP, ATP2A2, HNRNPH1, EPB41L3, GPD2, SAMHD1, GRIP1, TMEM259, TNFAIP8, RHOB, PDE10A, RIPOR2, MSR1, ARNT2, IPCEF1, WDR72, CYTH1, PTPRC, NXN, GPRC5A, MTUS1, AAGAB, GRHL2, DENND4C, TMBIM6, CD63, RALA, TBC1D4, RASGEF1B, DOCK2, SWAP70, CTTN, CA12, DCBLD2, TAOK3, SH3KBP1, CAMK1D, NPAS3, ARID1A, RFTN1, NHSL1, PPP4R1, G3BP1, PLEKHA6, MACC1, JAZF1, AOPEP, ARHGEF12, FCHO2, DGKH, TSPAN9, SLC16A12, COG7, ZER1, SETX, VPS8, SPAG16, PBX1, TOX3, HNF1B, TMEM163, TCF7L2, SCIN, TACC2, FKBP5, HTT, RAD9A, PHF20L1, DOCK11, ALDH1A2, CCDC178, ATP11A, WSB1, HNRNPA2B1, DMXL2, AKAP12, SOX4, BACE2, RBMS3, TPT1, TSHZ2, AMOTL1, ADGRL2, LDLRAD4, RNF144B, TNFRSF19, PTH1R, HLA-A, TOM1L1, SLC4A7, ITGA3, ATP13A3, CORO1C, ATP2C1, EHBP1L1, EPAS1, DOCK4, CLTC, BRAF, STT3B, SLC8A1, LTBP1, CELF2, KATNIP, TFDP2, P4HA1, CEP85L, FOS, CDK19, ABI2, PHACTR1, VOPP1, YBX3, TPST1, PPP2R3A, BBS9, PLXDC2, DLG2, PLPP1, WDR35, SEPTIN10, PAX2, CD24, CFLAR, CAPZA1, RBFOX2, ABCA1, CDC42BPB, SLC39A11, EVL, EPB41L4A, SND1, PARD3, APBB1IP, ATP8B1, GATA3, FCHSD2, RNF150, RASGRF2, SYNRG, SGIP1, BICC1, ZNF721, IGFBP7, PIP5K1A, PHLDB1, HSPG2, CLU, CIITA, RPLP2, HECTD4, SIPA1L1, RPS6KA3, PUDP, TNFRSF1B, ITGA2, WBP1L, CLMN, RBPMS, NUP88, GSN, CARMIL1, SEMA5A, PRELID2, NCK2, CCDC148, TTC7B, PIK3C2G, SEMA6A, CEP112, ARHGEF28, ABI3BP, TMEM178B, RALYL, ANKRD11, ELOVL5, TRERF1, PLD1, RASSF4, ZNF804A, VPS13C, CTSB, VIM, TENM1
